Paper: PMC8704413
Gene lists read by software from the paper's tables and supplementary files (Rummagene). Names were converted to human gene symbols, whatever the organism studied; row order is not kept.

Column: ijms-22-13491.nxml--Target_Gene_Abbreviation
Caption: ALK2, ALK3, ALK4, ALK5, ALK6, ALP, OCN, OPN, RUNX2 and β-actin are shown in **Table 1**  Primer sequence, product size, annealing temperature, for quantitative RT-PCRβ-actinALK1ALK2ALK3ALK4ALK5ALK6InhibinβaOCNOPNRUNX2
Genes (8): ACVR1 BMPR1B BGLAP RUNX2 ACVR1B BMPR1A TGFBR1 SPP1
